Source: Rummagene, which extracts columns of genes from supplementary tables. Genes are given as human symbols even where the study used another organism, and not in the table's order.

Genes (1150): AAAS AAK1 ABCC1 ABCF1 ACACA ACAP1 ACAP2 ACIN1 ACLY ADAR ADD1 ADD3 ADNP AGAP2 AHCTF1 AHNAK AHSA1 AIFM1 AIP AKAP13 AKAP17A AKAP8 AKAP8L AKAP9 AKNA ALDOA AMPD2 ANAPC1 ANAPC2 ANKHD1 ANKRD11 ANKRD17 ANP32A ANP32B ANXA2 AP3B1 AP3D1 APEH API5 APIP APOBR APPL1 ARAF ARAP1 ARCN1 ARFGEF1 ARFGEF2 ARGLU1 ARHGAP1 ARHGAP10 ARHGAP15 ARHGAP25 ARHGAP30 ARHGAP35 ARHGAP4 ARHGAP45 ARHGAP9 ARHGEF1 ARHGEF16 ARHGEF2 ARHGEF6 ARHGEF7 ARID1A ARID3A ARID3B ARL6IP4 ASCC3 ASMTL ASPSCR1 ATAD2 ATM ATP2A2 ATRX ATXN2 ATXN2L AUP1 BACC1 BAZ1A BAZ1B BCL3 BCLAF1 BIN1 BIN2 BIRC6 BOD1L1 BPTF BRCA1 BRD1 BRD2 BRD4 BTF3 BUB1B BUD13 BYSL BZW1 C1orf35 C2CD2L C9orf78 CACTIN CAD CAMK2D CAMK2G CANX CAP1 CARD11 CARHSP1 CARMIL2 CASP2 CAST CBL CBX3 CBX5 CC2D1A CCAR2 CCDC25 CCDC6 CCDC86 CCDC88B CCM2 CCNK CCR1 CCT2 CD2AP CDC40 CDK11B CDK12 CDK17 CDK7 CDKN2AIP CDS2 CEBPZ CENPC CENPF CEP250 CFL1 CHAF1A CHAF1B CHAMP1 CHCHD3 CHD4 CHD8 CHMP7 CHTF18 CIAPIN1 CIRSR CIT CIZ1 CLASP1 CLASP2 CLIP1 CLK3 CLNS1A CLTC CMTR1 CNTRL COG4 COG5 COIL COPA COPB2 COPE CORO1A CORO7 CPSF3 CPSF7 CRKL CSDE1 CSNK2B CSRP1 CSTF3 CTDSPL2 CTNNBL1 CTPS1 CTR9 CTU2 CUL4B CWC22 CYLD DARS1 DAXX DBNL DBR1 DCK DCP1A DCTN6 DDB2 DDI2 DDX10 DDX17 DDX20 DDX21 DDX23 DDX24 DDX39A DDX41 DDX46 DDX5 DDX51 DDX54 DDX55 DEF6 DENND3 DENND4A DENND4B DENND4C DENR DHX16 DHX29 DHX57 DHX9 DIDO1 DKC1 DMAP1 DNAJB6 DNAJC1 DNAJC17 DNMT1 DNTTIP1 DNTTIP2 DOCK10 DOCK2 DOCK8 DOK1 DPF2 DPM1 DPYSL2 DSTN DTD1 DTX3L DYNC1LI1 DYNC1LI2 EDC3 EDC4 EEF1D EEF2 EEF2K EFHD2 EFR3A EHBP1L1 EI24 EIF2A EIF2B5 EIF3A EIF3B EIF3G EIF4A1 EIF4A3 EIF4B EIF4G1 EIF4G2 EIF4G3 EIF5B ELAVL1 ELF1 ELMO1 ELOA EMD EML3 EML4 EMSY EP300 EP400 EPB41 EPRS1 EPS15 EPS15L1 ERBIN ERCC6L ERMP1 ESF1 ESYT1 ESYT2 ETS1 EVL EXOC1 EXOC4 EZH2 FAF1 FAM76B FANCD2 FANCI FASN FBL FBXO6 FGD3 FHOD1 FIP1L1 FKBP15 FKBP4 FKBP5 FKBP8 FLII FLNA FLOT1 FMNL1 FNBP1 FOXK1 FRYL FTSJ3 FYB1 FYN G3BP1 G3BP2 GABPA GAK GAPVD1 GATAD2A GATAD2B GBF1 GFPT1 GIGYF2 GLCCI1 GLYR1 GMIP GMPS GNAS GNL3L GOLPH3 GPATCH8 GPI GPRIN3 GPS1 GRAP2 GRIPAP1 GRK2 GSK3A GSK3B GTF2F1 GTF2F2 GTF2I GTF3C1 GTF3C2 GTF3C3 GTPBP1 GYS1 H1-5 H2AX HABP4 HCFC1 HCLS1 HDAC1 HDAC2 HDAC6 HDGF HDGFL2 HDLBP HECTD1 HECW2 HELLS HELZ2 HIRIP3 HLA-A HMGCS1 HNRNPA1 HNRNPA2B1 HNRNPA3 HNRNPC HNRNPD HNRNPDL HNRNPF HNRNPH1 HNRNPK HNRNPL HNRNPLL HNRNPM HNRNPU HNRNPUL1 HNRNPUL2 HPS5 HS1BP3 HSD17B4 HSH2D HSP90AA1 HSP90AB1 HSPA4 HSPA8 HSPH1 HTATSF1 HTT HUWE1 IARS1 IFI16 IFI35 IFI44 IFIT3 IFIT5 IGF2R IKBKB IKZF1 IL16 IL32 ILF3 ILKAP INCENP INPP4A INPP5D INTS1 INTS3 IQGAP2 IQSEC1 IRF2BP1 IRF2BPL IRF3 ITGAL ITGB7 ITPR1 ITPR3 ITSN2 IWS1 KAT7 KAT8 KCNAB2 KDM2A KDM5A KHDRBS1 KHSRP KIF13B KIF15 KIF1B KIF20A KIF21A KIF21B KIF22 KIF23 KIF2C KIF3A KIF4A KLC1 KLC2 KPNA2 KPNA3 KRI1 KRR1 LARP1 LARP4 LARP4B LARP7 LASP1 LBR LCK LCP1 LCP2 LEMD3 LEO1 LGALS1 LIG1 LIG3 LIMA1 LIMD2 LIMK1 LIN54 LMNA LMNB1 LMNB2 LNPEP LPXN LRBA LRCH1 LRCH4 LRRC47 LRRFIP1 LRWD1 LSM12 LSM14A LSP1 LUC7L2 LUC7L3 LYAR LYN MACF1 MAD1L1 MADD MAGED2 MAP1S MAP3K20 MAP3K3 MAP4 MAP4K1 MAP4K4 MAP7D1 MAPK14 MAPRE2 MARK2 MARK3 MATR3 MAVS MBD2 MBD3 MCM2 MCM3 MCM4 MCM5 MCM6 MCM7 MCMBP MCTP2 MDC1 MDN1 MECP2 MED1 MED12 MEF2D MEPCE METTL16 METTL3 MIA2 MIDEAS MKI67 MORC2 MPHOSPH8 MRE11 MRGBP MRPS16 MSH6 MSN MTA1 MTDH MTM1 MTMR12 MTOR MTPN MVD MYBBP1A MYCBP2 MYH9 MYO18A MYO1G MYO5A MYO6 MYO9B N4BP1 NAA10 NAA30 NANS NARS1 NASP NAT10 NBEAL2 NBN NCAPD2 NCAPD3 NCAPG NCAPH NCBP1 NCOA5 NCOR1 NCOR2 NEK4 NEK9 NELFB NELFE NF1 NFATC2 NFATC2IP NFKB1 NHERF1 NIBAN1 NIFK NIPBL NMD3 NMT1 NOC2L NOC3L NOL8 NOLC1 NONO NOP14 NOP2 NOP56 NOP58 NOTCH2 NPLOC4 NPM1 NR3C1 NRBP1 NRDC NSD2 NSRP1 NSUN2 NUCLEOLIN NUMA1 NUP107 NUP133 NUP153 NUP188 NUP210 NUP214 NUP50 NUP88 NUP93 NUP98 NUSAP1 OARD1 OAS2 OASL OCIAD1 OGA OGFR OPTN ORC1 OSBP OSBPL11 OSBPL3 OSTF1 OXR1 OXSR1 PA2G4 PABPC1 PABPC4 PACS1 PAGR1 PAICS PAK1IP1 PAK2 PALM2AKAP2 PARN PARP14 PARP4 PARP9 PBDC1 PBRM1 PCBP1 PCBP2 PCF11 PCM1 PCNA PCYT1A PDCD4 PDCD5 PDE7A PDHA1 PDPK1 PDS5A PDS5B PEA15 PELP1 PFKP PGK1 PGM1 PHB2 PHF3 PHF6 PHIP PHKA2 PHKB PI4KA PIAS1 PIK3CG PIK3R4 PIKFYVE PKM PKN1 PLCG1 PLEC PLEKHA2 PLEKHF1 PLEKHO2 PML PNISR PNKP PNN PNPLA6 POGZ POLA1 POLA2 POLDIP3 POLR1A POLR1G POLR2A POLR3C PPAN PPFIA1 PPIG PPIL4 PPP1CA PPP1CB PPP1R10 PPP1R12A PPP1R18 PPP1R7 PPP2R5D PPP4R3B PPP6R1 PRC1 PRDX6 PREX1 PRKAA1 PRKAR1A PRKAR2A PRKCA PRKCB PRKCD PRKCH PRKCI PRKCQ PRKD3 PRKDC PRP4K PRPF3 PRPF31 PRPF38A PRPF38B PRPF40A PRPF6 PRRC2A PRRC2B PRRC2C PSD4 PSIP1 PSMA2 PSMA3 PSMA5 PSMB10 PSMC3 PSMD1 PSMD2 PSMG1 PSTPIP1 PTBP1 PTBP3 PTK2B PTMA PTPN1 PTPN12 PTPN2 PTPN22 PTPN7 PTPRC PUF60 PUM2 PURB PUS1 PWP1 PXN PYCR2 R3HDM1 RAB11FIP1 RAB5B RAB6A RAB7A RAB8A RABGAP1 RABGAP1L RACGAP1 RAD18 RAD23B RAD54L2 RAE1 RALGAPA1 RALY RANBP2 RANBP3 RAPGEF1 RAPGEF6 RASAL3 RASGRP2 RAVER1 RB1 RBBP6 RBM10 RBM12 RBM12B RBM14 RBM15 RBM15B RBM17 RBM25 RBM26 RBM27 RBM33 RBM34 RBM39 RBM4 RBM5 RBM6 RBM8A RBMX RBMX2 RBMXL1 RCC1 RCOR1 RCSD1 REEP4 REXO4 RFC1 RFTN1 RFX5 RGS14 RHBDF2 RICTOR RIF1 RNF20 RNF213 RNF31 RNPS1 RPA1 RPL12 RPL13 RPL14 RPL15 RPL18 RPL18A RPL23 RPL24 RPL28 RPL3 RPL34 RPL4 RPRD2 RPS14 RPS20 RPS27 RPS3 RPS3A RPS6 RPS6KA1 RPS6KA3 RPS6KA4 RPS8 RPS9 RPUSD2 RRAS2 RRBP1 RRM2 RRP12 RRP1B RRP7A RRP8 RSF1 RSL1D1 RSRC2 RTCB RTN4 RUNX1 RUNX2 RUNX3 S100A11 SAFB SAFB2 SAMD1 SAMD9 SAMHD1 SAMSN1 SAR1A SART1 SASH3 SBF1 SBNO1 SCAF1 SCAF11 SCAMP3 SCAPER SCD SCRIB SDAD1 SEC16A SEC22B SEC31A SEC61A1 SEC61B SEMA4D SEPTIN1 SEPTIN2 SEPTIN6 SEPTIN7 SEPTIN9 SERBP1 SETD2 SETX SF3A1 SF3A3 SF3B1 SF3B2 SFPQ SFSWAP SGTA SH2D1B SH2D2A SH2D3C SH3BP1 SH3GL1 SH3KBP1 SHCBP1 SHKBP1 SIK3 SIN3A SKA3 SKIC2 SLA SLC16A1 SLC16A3 SLC1A4 SLC27A2 SLC35B2 SLC4A1AP SLC4A2 SLC4A7 SLFN13 SLK SLTM SLU7 SMAP2 SMARCA2 SMARCA4 SMARCA5 SMARCC1 SMARCC2 SMARCD2 SMC1A SMC3 SMC4 SMC5 SMNDC1 SND1 SNIP1 SNRNP200 SNRNP70 SNW1 SNX1 SNX17 SON SOS1 SP100 SP110 SP140 SP140L SPAG9 SPATA13 SPEN SPTBN1 SQSTM1 SRCAP SRGAP2 SRPK1 SRPK2 SRRM1 SRRM2 SRRT SRSF1 SRSF10 SRSF11 SRSF2 SRSF4 SRSF6 SRSF7 SRSF9 SSB SSRP1 STAG2 STAMBPL1 STAT1 STAT3 STAT4 STAT5A STAT5B STAU1 STIM1 STIM2 STIP1 STK10 STK17A STK17B STK26 STK38 STK39 STK4 STMN1 STRIP2 STRN STT3B STUB1 SUGP2 SUN2 SUPT5H SUPV3L1 SUZ12 SYAP1 SYMPK SYNE1 SYNJ1 SYNRG SYTL2 SYTL3 TACC1 TACC3 TADA3 TAF15 TAGLN2 TALDO1 TAOK3 TAP1 TARS1 TASOR TBC1D1 TBC1D10A TBC1D10B TBC1D10C TBC1D15 TBC1D2B TBC1D4 TBC1D5 TBC1D9B TBL3 TCEA1 TCOF1 TCP1 TDRD7 TELO2 TERF2 TERF2IP TES TFAM TFIP11 THOC2 THOC5 THRAP3 TIMELESS TJAP1 TJP2 TKT TLE3 TLK1 TLK2 TLN1 TMF1 TMPO TMX1 TNIK TOE1 TOMM70 TOP2A TOP2B TOPBP1 TOR1AIP1 TP53BP1 TPI1 TPR TPX2 TRA2A TRA2B TRAF3IP3 TRAFD1 TRAPPC9 TRIM22 TRIM25 TRIM28 TRIM56 TRIP10 TRIP12 TRRAP TSC2 TSC22D4 TSG101 TSLIG2 TTC7A TTF1 TTLL12 TUBA4A TUBB TUT1 TXLNA U2AF2 U2SURP UBAP2L UBE2O UBR4 UBR5 UBTF UBXN7 UCHL3 UFD1 UFL1 UIMC1 UNC13D USP10 USP14 USP15 USP16 USP24 USP28 USP39 USP4 USP47 USP5 USP7 USP8 UTP14A UVRAG VASP VCPIP1 VDAC1 VDAC2 VDAC3 VIM VIPAS39 VIRMA VPS13C VPS26A VPS4B WAPL WAS WASF2 WASHC2A WDHD1 WDR26 WDR3 WDR33 WDR43 WDR44 WDR62 WDR75 WEE1 WIPF1 WNK1 WRN WRNIP1 XRCC1 XRCC5 XRCC6 XRN2 YBX1 YLPM1 YTHDC1 YTHDF2 ZAP70 ZC3H11A ZC3H13 ZC3H14 ZC3H18 ZC3H4 ZC3HAV1 ZC3HC1 ZCCHC8 ZDHHC5 ZFC3H1 ZFP91 ZFR ZKSCAN1 ZMYM2 ZMYM3 ZNF148 ZNF280C ZNF326 ZNF592 ZNF622 ZNF638 ZNF800 ZRANB2 ZRSR2 ZYX
Column: 12964_2024_1940_MOESM1_ESM.xlsx-S1_N92_PP-Gene; 12964_2024_1940_MOESM1_ESM.xlsx-S2_NKL_PP-Gene

Genes (1053): ABCA2 ABCA5 ABCD3 ABCE1 ABCG2 ABRACL ACAP1 ACTR10 ACTR6 ADAM8 ADAMTS10 ADGRG3 ADO ADRB2 AGA AGAP2 AGL AGPAT5 AHI1 AK6 AK9 AKAP5 AKAP7 AKR1C3 ALG2 ALKAL2 AMIGO2 AMN1 ANAPC10 ANGPT2 ANKRD12 ANKRD44 ANKRD46 ANKRD49 ANP32E AOAH AP1AR AP1S2 APLF APOL6 APOOL APPL1 ARFIP1 ARHGAP30 ARHGAP4 ARHGAP45 ARHGAP9 ARHGEF1 ARID4A ARID4B ARID5A ARL15 ARL4C ARL5A ARL6IP5 ARL6IP6 ARMC1 ASB11 ASB3 ASCL2 ASPHD2 ATF1 ATG4C ATP2A3 ATP5MC3 ATP5MG ATP5MJ ATP5MK ATP6V0C ATP8A1 ATRX B3GAT1 B3GLCT B3GNT6 B4GALT6 BACC1 BACH2 BATF3 BBC3 BCL11B BCL2A1 BEX5 BIRC2 BIRC3 BLOC1S2 BMAL1 BMI1 BNIP2 BORCS6 BORCS7 BRCC3 BROX BTBD17 C11orf21 C12orf75 C15orf61 C16orf54 C18orf54 C1D C21orf91 C2orf69 C2orf76 C4orf46 C4orf50 C9orf40 CA5B CADM1 CALHM6 CAPS2 CAPZA1 CARMIL2 CARNMT1 CASD1 CBFB CBR4 CBX6 CCDC117 CCDC126 CCDC152 CCDC28A CCDC82 CCDC90B CCL1 CCL23 CCL24 CCL3 CCL4 CCL4L2 CCNB3 CCND2 CCNI CCR1 CCR9 CD2 CD226 CD244 CD247 CD38 CD3G CD40LG CD48 CD58 CD7 CD79B CD83 CDC14A CDC42EP3 CDC42SE2 CDC73 CDK17 CDK5R1 CDKN2D CELA1 CELF2 CENPK CETN3 CFAP99 CGAS CHAC2 CHGB CHMP2B CHORDC1 CIDEB CISD2 CISH CKLF CLDND2 CLEC9A CLIC3 CLNK CMC1 CMKLR1 CMTM6 CMTR2 CNOT6L COLGALT2 COLQ COMMD10 COMMD3 COMMD6 COMMD8 COX17 COX18 COX6C COX7A2 CPNE5 CRACR2A CREB1 CREB3L3 CREBRF CREM CRIPTO3 CRPPA CRTAM CRY1 CSF2 CSKMT CTC1 CTDSPL2 CTSW CUL5 CWF19L2 CX3CR1 CXCR1 CXCR2 CXXC4 CXorf65 CYP1A1 CYP20A1 CYRIB CYSLTR1 CYTIP DBI DDX21 DDX3Y DDX43 DDX6 DEF6 DENND1B DENND1C DGKK DGKZ DIMT1 DIS3 DNAJB14 DNAJB9 DOCK10 DOCK2 DORIP1 DPEP2 DPH6 DPP8 DPPA4 DPY19L1 DRD3 DTD2 DTHD1 DYNLT3 EBAG9 EDDM13 EDN3 EED EEF1E1 EFHD2 EFR3A EGR2 EID1 EID2 EIF3J EIF4E EIF5A2 EMC6 EML2 ENPP4 EOMES EPC1 EPM2AIP1 EPOP EPPIN-WFDC6 EPS8L3 ERFL ERICH3 ESF1 ETNK1 ETS1 EVI2A EVL EXOSC6 F2RL2 FAM124B FAM133B FAM169A FAM177B FAM216A FAM217B FAM220A FAM241A FAM24B FAM3C FAM78A FAM89A FASLG FBXL17 FBXO30 FBXO4 FBXO48 FBXW7 FCF1 FCGR3A FCGR3B FCMR FCRL3 FCRL6 FDXACB1 FEZ1 FGD3 FGFBP2 FICD FIGNL2 FLI1 FMNL1 FNIP2 FOXP1 FRA10AC1 FRAT1 FRG1 FSD2 FSIP1 FUT7 FYB1 G2E3 GABPB1 GABRB1 GAR1 GATA3 GCH1 GCLM GCSAML GFI1 GIMAP1 GIMAP1-GIMAP5 GIMAP4 GIMAP5 GIMAP6 GIMAP7 GIMAP8 GINS3 GIPR GKAP1 GLCCI1 GLI1 GLIPR1L2 GLP1R GLRX GLRX2 GLRX5 GLS GMCL1 GNAI3 GNAL GNG2 GNG4 GNPDA2 GNRH2 GOLGA6C GOLGA6L2 GOLGA7 GOLGA8H GOLGA8J GOLGA8K GOLGA8S GOLGA8T GOLT1B GON7 GPR132 GPR141 GPR142 GPR171 GPR174 GPR18 GPR25 GPR65 GPR68 GPR82 GPR85 GPRIN3 GRAP2 GREM1 GREM2 GRIA3 GSKIP GTF2A1 GTF2F2 GTF2H3 GTPBP8 GUCY1A1 GZMA GZMB GZMM H2AZ1 H2BW2 H3-3A H4C3 HCFC2 HEATR9 HELLS HIBCH HIC1 HIGD1A HIGD2B HINT1 HIPK2 HIPK3 HNRNPCL3 HNRNPCL4 HOMER1 HOPX HOXB4 HPCA HPF1 HSF2 HSPA13 HTR1D IBTK ID2 IDI1 IER3 IER3IP1 IER5 IFNG IFT25 IGIP IGLL1 IKZF1 IKZF2 IL12RB1 IL12RB2 IL13 IL21R IL23R IL26 IL2RA IL2RB IL3 IL9R IMMP1L IMP3 IMPA1 ING3 INHBA INIP INO80D IPCEF1 IPMK IREB2 IRF2BPL IRGM ISOC1 ITGA11 ITGA4 ITGAL ITGB3BP ITGB7 ITK ITPRIPL1 JADE1 JAK3 JAKMIP2 JARID2 JAZF1 JHY KBTBD3 KBTBD6 KBTBD7 KBTBD8 KCNE5 KCNH6 KCNJ3 KDM5D KIAA1143 KIF21A KIF3A KIT KLB KLHDC1 KLHL20 KLHL28 KLHL34 KLHL6 KLHL8 KLHL9 KLRB1 KLRC1 KLRC4 KLRC4-KLRK1 KLRD1 KLRF1 KLRF2 KLRG1 KLRK1 KMT2E KPNA5 KRABD5 KRAS KRIT1 KRR1 KRT10 KRT2 KRT82 LACTB LARP7 LCK LCMT2 LCOR LCORL LDB2 LEAP2 LEPROTL1 LFNG LIG4 LIM2 LIMD2 LIN28A LIN52 LIN7C LINGO2 LINGO3 LITAF LMBRD2 LMOD3 LPAR5 LPAR6 LPXN LRIF1 LRR1 LRRC40 LSM5 LSM6 LTA LTB LY9 LYPLA1 LYPLAL1 LYRM7 LYSMD2 LYSMD3 MAGOH MAN1A2 MAP2K3 MAP3K2 MAT2B MATK MBLAC2 MBP MCF2 MCTP1 MDFIC MDM2 MED1 MED18 MED31 MED4 METAP2 METTL25 MEX3C MIER1 MINAR2 MIS12 MITD1 MMD MMGT1 MOB4 MOSMO MOSPD2 MPHOSPH6 MRFAP1L1 MRPL1 MRPS18C MSMO1 MTDH MTHFD2 MTMR6 MTMR9 MTPN MTSS1 MUCL1 MYBL1 MYO1F MYOM2 MYT1L MZT1 N4BP2L1 NAA30 NAE1 NAP1L2 NAP1L5 NCR1 NCR2 NDUFA5 NDUFAB1 NDUFAF4 NDUFAF8 NDUFB1 NDUFB3 NEDD1 NEK1 NEMF NEUROD2 NFATC2 NFATC3 NFILZ NFKBIA NFYB NGDN NINJ2 NKAPL NLRC5 NLRP1 NLRP6 NMUR1 NPTN NR3C1 NSA2 NSL1 NTRK3 NUDCD2 NUDT10 NUDT11 NUDT21 NUFIP1 NUP35 NXT2 OBI1 OMG OR11G2 OR2C3 OR4D1 OR52A1 OR5A1 OSBPL8 OSGIN2 OSTM1 P2RX5 P2RY10 P2RY14 PAG1 PAK5 PAQR8 PARVG PBDC1 PCLAF PCSK5 PDP2 PDZD4 PERCC1 PET100 PEX12 PFDN4 PHAX PHF5A PHF6 PHLDA1 PI16 PIGX PIK3CD PIM3 PJA2 PLAC8 PLCB2 PLEK PLEKHA1 PLEKHA3 PMAIP1 PNPLA8 POC1B POGLUT1 POLR1F POLR2K POMK POMP POU2F2 PPIAL4A PPIAL4D PPIAL4E PPIAL4F PPM1K PPP1R12A PPP1R2C PPP1R3D PPP2R3C PPP2R5C PPP2R5E PPP3CA PPP3R1 PPP6C PRCD PRDM1 PREX1 PRKACB PRKAR1A PRKAR2A PRKCB PRKCH PRPF40A PRPS1L1 PRR5L PRXL2C PSMA8 PSMC6 PSTPIP1 PSTPIP2 PTER PTGDR PTGDR2 PTGER4 PTPN7 PTPRCAP PTPRN PURA PVRIG PYROXD1 QKI RAB18 RAB21 RAB27A RAB27B RAB28 RAB2B RAB37 RAB38 RAB39B RAB8B RAC2 RAP1A RAP1B RAP2A RASAL3 RASSF2 RASSF3 RASSF5 RBM26 RBM27 RBX1 RCBTB2 RCHY1 RCSD1 RCVRN RDH11 REL RELB RFK RFLNB RGS13 RGS17 RGS18 RGS2 RHEBL1 RHOH RILPL2 RMI1 RNF138 RNF166 RNF168 RO60 ROBO4 RORB RP2 RPA3 RPA4 RPF1 RPL34 RPS27L RPS29 RPS6KA5 RPUSD2 RRAGC RRAS2 RSBN1L RSRC1 RTP1 RTP5 RUNDC3B RWDD4 RYBP S100Z S1PR1 S1PR5 SAAL1 SAMD3 SAMSN1 SAMTOR SAP25 SASH3 SATB1 SCAMP1 SCOC SCRG1 SCT SDCBP SDF2L1 SDR42E2 SEC11C SEC61B SEC61G SEL1L SELENOK SELENOT SELPLG SEPTIN1 SERPINB9 SERPINC1 SESN1 SETBP1 SGCD SGPP1 SH2D1A SH2D1B SH2D2A SHLD3 SIPA1 SIRT1 SIRT4 SLAMF6 SLAMF7 SLC12A2 SLC12A3 SLC13A3 SLC15A4 SLC16A6 SLC25A32 SLC25A40 SLC25A53 SLC26A2 SLC30A7 SLC34A3 SLC39A5 SLC4A7 SLCO1B1 SLCO4A1 SLCO4C1 SLF1 SLIRP SMAD3 SMAD5 SMARCAD1 SMIM10L3 SMIM14 SMIM3 SMIM8 SMNDC1 SNRPB2 SNRPE SNRPF SNRPG SOAT2 SP4 SPAST SPATA22 SPATA9 SPCS2 SPCS3 SPDYE12 SPDYE2B SPDYE5 SPIN4 SPINK2 SPN SPON2 SPOP SPPL2A SPRYD7 SPTSSA SREK1IP1 SRGN SRP14 SRPK2 SS18L2 SSTR2 ST8SIA4 ST8SIA6 STAG2 STARD4 STAU2 STK26 STX11 STYX SUB1 SUZ12 SVIP SYCP3 TADA1 TAF13 TAGAP TAOK3 TARP TAS2R14 TBC1D10C TBCA TBX21 TBXA2R TCEAL7 TCF21 TDG TDRD1 TENM1 TENT4B TERF1 TERF2IP TESC TEX30 TGFBR1 TGFBR3 TGM3 THAP2 THAP5 TIFA TIGAR TIGIT TIPRL TKTL1 TLCD4-RWDD3 TLE4 TM2D1 TM2D3 TM6SF1 TMA16 TMA7 TMA7B TMBIM4 TMC8 TMEM107 TMEM126B TMEM161B TMEM170A TMEM171 TMEM200A TMEM204 TMEM220 TMEM255A TMEM263 TMEM267 TMEM33 TMEM35B TMEM64 TMEM70 TMEM87A TMEM9B TMIGD2 TMSB4Y TMX1 TNF TNFAIP8 TNFRSF9 TNFSF14 TNPO1 TNR TOMM7 TOX TP53I13 TPK1 TPRKB TRAF3IP3 TRAPPC4 TRIAP1 TRIM13 TRIM23 TRIM59 TRIM61 TRIM67 TRMT10A TRMT5 TRPV2 TRUB1 TSEN15 TSLIG3B TSNAX TSPAN32 TTC24 TTC33 TUSC2 TVP23B TVP23C TZMP1 UBE2B UBE2D1 UBE2E1 UBE2E3 UBE2V2 UBL3 UBLCP1 UBR1 UCHL5 UEVLD UMAD1 UPF3B UPK1A UQCC5 UQCC6 UQCRB USP1 USP9Y UTP3 UTY VBP1 VCPKMT VIT VMA21 VPS4B VXN WAS WBP4 WDR89 WFDC6 WIPF1 WTAP XCL1 XCL2 XIAP XIRP1 YAF2 YEATS4 YIPF4 YWHAB YY2 ZAP70 ZBTB1 ZBTB16 ZBTB18 ZBTB20 ZBTB41 ZBTB44 ZBTB6 ZC3H15 ZC3H6 ZCCHC10 ZCCHC3 ZDHHC14 ZFAND6 ZFP37 ZFPM1 ZFY ZMAT3 ZNF101 ZNF124 ZNF148 ZNF200 ZNF22 ZNF24 ZNF267 ZNF276 ZNF280B ZNF281 ZNF367 ZNF428 ZNF430 ZNF451 ZNF493 ZNF566 ZNF573 ZNF575 ZNF614 ZNF682 ZNF683 ZNF708 ZNF770 ZNF772 ZNF799 ZNF80 ZNF800 ZNF830 ZNF831 ZNF850 ZSCAN10
Column: 12964_2024_1940_MOESM1_ESM.xlsx-S5_TANK_vs_NK_RNA-Seq-Gene

Paper: PMC11575453
